Paper: PMC10572711
Source: Rummagene, which extracts columns of genes from supplementary tables. Genes are given as human symbols even where the study used another organism, and not in the table's order.

Column: ijms-24-14511.nxml--Targets_Related_to_NLR_Signaling_Pathways
Caption: The studies on NLRs’ involvement in IBD are summarized in **Table 1**  Summary of NLRs’ roles in IBDNOD2UCCD 2CDNLRP3NLRC4NLRP1NLRP12NLRP7NLRP6NLRX1
Genes (6): NLRC3, NLRP1, NLRP3, NLRP6, NLRX1, NOD2

Column: ijms-24-14511.nxml--NLR_Signaling_Pathways
Caption: The studies on NLRs’ involvement in IBD are summarized in **Table 1**  Summary of NLRs’ roles in IBDNOD2UCCD 2CDNLRP3NLRC4NLRP1NLRP12NLRP7NLRP6NLRX1
Genes (8): NLRC4, NLRP1, NLRP12, NLRP3, NLRP6, NLRP7, NLRX1, NOD2
